Paper: PMC8349921
Gene lists read by software from the paper's tables and supplementary files (Rummagene). Names were converted to human gene symbols, whatever the organism studied; row order is not kept.

Column: v1.xml-Table_8-Gene
Genes (12): PLCB1 ADORA2A PLA2G6 ADCY7 ITPR1 SNCA CLN3 SHANK2 P2RX7 AVP CACNA1B CACNA1A
